Source: Rummagene, which extracts columns of genes from supplementary tables. Genes are given as human symbols even where the study used another organism, and not in the table's order.

Genes (153): IL3RA CD3D LAG3 FCGR1A CD14 CD72 CD7 ITGB7 FCGR3A SIGLEC7 CD38 CD2 NECTIN2 B3GAT1 KIT TNFRSF13B CD63 CD36 ITGB2 SPN ICOS CD8A PTPRC CXCR3 CD55 CD93 CCR2 CD28 CD40 TNFRSF14 IL6ST PDPN ANPEP CCR4 CR2 KIR2DL1 KLRD1 LAIR1 THBD KLRK1 SELPLG ITGA1 CD27 FCER2 CD86 SLAMF1 CD109 CXCR5 CD4 OLR1 CLEC4C IFNGR1 FCRL3 KLRF1 LILRB1 PVR CD83 CD48 TIGIT KLRG1 SELL IL7R NCR1 CCR6 NT5E ITGA6 CD274 CCR5 CTLA4 CD1D DPP4 TNFRSF4 PDCD1 CD24 CD101 CD19 TNFRSF13C CD151 ITGA2 CD33 CSF2RB SLAMF6 ITGAM CSF2RA MS4A1 CD244 CD37 CSF1R CD40LG CD34 NCAM1 C5AR1 KIR3DL1 PECAM1 MCAM ITGA4 NRP1 FCER1A ADGRG1 SIGLEC1 TFRC CD82 TNFRSF9 SIRPA CD163 CD81 BTLA CLEC1B MPL CD5 CD52 SELP LAMP1 IL2RA ITGAE ITGB1 GP1BB ITGAX CR1 ICAM1 CD9 HLA-A CD226 CD47 NGFR CD69 ICOSLG CD22 CD44 FCRL5 CD84 ITGB3 FAS CD200 CX3CR1 CD1C CLEC12A CD79B TREM1 NCR3 HLA-DRA ITGAL FCGR2A CD58 KLRB1 IL6R ITGA2B CD99 SLAMF7 F3 IL2RB CD74 ENTPD1
Column: media-2.xlsx-Total-seq_A_antibody_list-Ensembl_ID
Caption: each assay, we utilized an optimized panel of oligo-conjugated antibodies (‘TotalSeq-A’ panels from BioLegend, **Supplementary Table 2**)

Genes (143): KLRD1 SIGLEC1 ICOS OLR1 PTPRC LAG3 CD14 KLRF1 ITGB1 CD44 NCR1 THBD CD63 CR1 CD244 CD37 CD28 ITGB7 NT5E CR2 IL7R KLRK1 CLEC4C IFNGR1 CSF2RA CD93 CD83 IL3RA C5AR1 TNFRSF13C CSF2RB KIR3DL1 ICOSLG TREM1 CD9 CCR2 CTLA4 LAIR1 CSF1R CD4 CD74 CD58 CD72 SELPLG CD226 ITGA2 ITGA6 CD3D KLRB1 ITGAL FCGR2A CD200 LAMP1 SLAMF6 IL2RA NCAM1 FAS CD86 FCGR1A FCGR3A CX3CR1 CD99 CD7 SIRPA CCR4 CD81 CD40 ENTPD1 CD52 CD24 CD38 KIR2DL1 TNFRSF9 SLAMF1 B3GAT1 CD40LG ITGB3 CD84 KLRG1 SIGLEC7 HLA-DRA FCER1A TIGIT CCR5 ITGB2 ANPEP ICAM1 PVR CD36 CD2 CD19 CD82 HLA-A CD79B TFRC PECAM1 CD8A CD22 TNFRSF4 LILRB1 IL2RB CCR6 ITGAX FCER2 CLEC12A SELL F3 TNFRSF13B PDCD1 CD33 CLEC1B CD48 BTLA NRP1 CD163 MCAM TNFRSF14 CD151 CD274 CXCR5 CD27 SELP CD69 DPP4 CD55 ITGA1 MS4A1 CD5 ITGAE ADGRG1 CD109 PDPN CD1C NECTIN2 SLAMF7 SPN CD101 ITGAM CXCR3 CD47 GP1BB ITGA4 ITGA2B
Column: media-2.xlsx-Total-seq_A_antibody_list-Gene_Name
Caption: each assay, we utilized an optimized panel of oligo-conjugated antibodies (‘TotalSeq-A’ panels from BioLegend, **Supplementary Table 2**)

Genes (194): CHMP2A ACTB CD38 CLDND1 ATP5F1C OAS2 ARPC2 GZMH TAP1 MYL6B ARHGDIB GIMAP1 CHCHD1 ATP5MG OSTF1 CLTA PSMB4 PFN1 CARHSP1 TMSB10 H3-3A GTF2H5 RPS6KA1 DBI ISG15 GSTO1 HAVCR2 CHI3L2 RACK1 FABP5 HMGA1 MRPL10 RAC2 GIMAP4 PPP4C PTTG1 NSMCE1 SIT1 LDHB COMMD4 S1PR4 CCDC28B ATP5F1A BCL2L11 TPM4 FIBP SRSF9 CD52 APOBEC3C ZYX MRPL28 SEC11A TCEAL8 PRF1 PPP1CA SUCLG1 POMP CFL1 AP2S1 GBP2 ICA1 ITGB1 IDH2 PCLAF CXCR3 TROAP COPB2 PYCARD ZNHIT1 DECR1 MPG ARPC4 GZMA PSME1 DCTN2 COPZ1 SLC25A5 APOBEC3H HADHB COTL1 MRPL51 PPP1R18 NCOA4 SEM1 BLOC1S1 TRAPPC1 SERPINB1 ATP6V1D GLRX SH3BGRL3 NDUFS2 POLR2G MT-CO1 IGBP1 NDUFC2 CLIC1 CSK NDUFA12 RPA3 FERMT3 ATP5MF WDR1 PARK7 COPS9 FKBP1A FGFBP2 LIMD2 GZMB TXNDC17 GAPDH EIF2S2 NDUFB3 ABRACL TALDO1 UBE2L6 YWHAE PSMA5 PFDN4 PSMA2 FKBP3 TMEM256 PTRHD1 CNN2 IFI16 GGCT MT1F COX5A ARPC1B LAMTOR2 LGALS1 ATP5MC2 RGS10 ARPC3 ATP5MC3 ADA CARD16 PSMB8 CLIC3 LAP3 LAIR2 MRPL42 NCKAP1L IFI27L2 PSMA4 GBP1 NUDT5 LCP1 SUB1 YARS1 ACTR3 NT5C3A NDUFB5 ARHGAP30 DCTN3 TIMD4 TXNDC9 CD27 ATP5F1B UCP2 APOBEC3G HLA-DMA CALM3 TKT PSMD8 IRF4 DNAJC15 COX6C JPT1 MYL6 NOP10 COX6B1 CEBPD PSMB2 CAPZB ARPC5 TWF2 PSMB3 GTF3C6 HLA-DRA CCL5 CORO1A MXD4 GMFG RABL3 DYNLL1 RTRAF AP1S1 ANXA5 EIF4E2 ACAA2 EZH2 CHCHD5 TMSB4X MT1E
Column: media-3.csv--ACTG1
Caption: 197 genes were consistently up-regulated across both groups (Figure 1G, Supplementary Figure 1H and **Supplementary Table 3**)

Paper: PMC9900816
